Source: Rummagene, which extracts columns of genes from supplementary tables. Genes are given as human symbols even where the study used another organism, and not in the table's order.

Genes (5): CHIA GAPDH GNG7 NPAS2 SLC2A1
Column: ott-11-7407.nxml--Gene
Caption: The expression levels were calculated using 2−ΔΔCt methods. All primer sequences are listed in **Table 1**  The primer sequences for qRT-PCR analysesNPAS2GNG7SLC2A1CHIAGAPDH

Paper: PMC6204853
